Gene lists read by software from the paper's tables and supplementary files (Rummagene). Names were converted to human gene symbols, whatever the organism studied; row order is not kept.

Genes (5): CCR7, CXCR5, CCR5, CCR2, CXCR3
Column: 262_2025_Article_4108.nxml-Table_1-Receptor

Paper: PMC12182536
